Paper: PMC13528940
Source: Rummagene, which extracts columns of genes from supplementary tables. Genes are given as human symbols even where the study used another organism, and not in the table's order.

Column: jci-136-192575-s032.xlsx-Tfh_N_vs_NN_Hallmark_fgsea-Unnamed_1
Genes (39): ADAM10 ATP6V1G1 CALR CD69 CDK5R1 CLIP1 CRIP2 CTNNB1 CUL3 CXCL13 CYP7B1 ENO1 FKBP5 GPX4 GSTM3 HSP90AA1 HSPE1 IDE IGFBP4 IL6ST IRF1 ITGB1 KLF6 LEF1 LFNG NDUFAB1 NFKBIA NR3C1 PIM1 PTPRJ SDCBP SEC11A SLC2A3 SLC3A2 TGFB1 TMPO TNFAIP3 TXNIP VIM

Column: jci-136-192575-s032.xlsx-Tfh_N_vs_NN_Hallmark_fgsea-Unnamed_2
Genes (44): ALYREF ANP32E ANXA5 BCL2 CAMK4 CD69 CNBP CSNK1E DNAJC15 EVL FABP5 FLT3LG FOS HIF1A HMGB2 HNRNPU ICA1 IFIT3 IFNAR2 IFNGR2 IRF1 MAN1A1 NDUFB1 OXSR1 PEF1 PNPLA8 PSENEN PSMB9 PTCH1 PTPN11 PTPN14 SAT1 SATB1 SKI SLC2A3 SORBS3 SPCS1 SRP9 TFRC TLK1 TNFAIP3 TPI1 TXNIP YPEL1

Column: jci-136-192575-s032.xlsx-Tfh_N_vs_NN_Hallmark_fgsea-Unnamed_3
Genes (44): ACTR3 ADD3 AKAP13 APLP2 BCAT1 CALR CCND2 CDK6 CDKAL1 CNN2 COX7A2 CPQ ETS1 IFITM2 IFRD1 IL6ST IRF1 ISCU ITGB1 KCNK5 LAPTM5 MFHAS1 MLF1 NPM1 OPTN PIM1 PLAC8 PPP1R15A RAB14 RASGRP1 RBX1 RORA SAP30 SEC11A SMC3 SOD2 TGFB1 TLE3 TMPO TNFAIP3 TP53INP1 TXNIP VDR VPS37B

Column: jci-136-192575-s032.xlsx-Tfh_N_vs_NN_Hallmark_fgsea-Unnamed_4
Genes (42): ABLIM1 AP1G1 ARPP19 BCL2 BCL6 BTG1 CACYBP CDK5R1 COIL CYCS DPP4 GPR65 HIF1A HNRNPR HPCAL4 IDH2 IGFBP4 IL7R ILF3 IRF9 KAT2B LDHA LGALS3 MT1E MT2A MYH9 NFKBIA PMEPA1 POLR3GL PPP1R15A PRDX6 PSMB9 RORA SATB1 SORBS3 SPCS3 SPTAN1 TCL1A TGFB1 TSPO YWHAB ZBTB10

Column: jci-136-192575-s032.xlsx-Tfh_N_vs_NN_Hallmark_fgsea-Unnamed_5
Genes (40): ADD3 ARFGAP3 ATP5F1E BIRC3 CAP1 CAPN2 CD44 CDKN1B DDX21 DPYSL2 EIF4A2 EIF4A3 EMP3 FAS FKBP4 FOS IFIT3 KCNK5 KLF2 LSP1 LY6E MAP4K3 MXI1 MYC NPM1 NUMA1 POLR2I PRKAR2A RACK1 RARA RASGRP1 SEC11A SKIL SOD1 SREBF2 TOP2A UBE2D3 UBE2I UBE2S YWHAQ

Column: jci-136-192575-s032.xlsx-Tfh_N_vs_NN_Hallmark_fgsea-Unnamed_6
Genes (41): AKR1C3 AKT2 ARHGEF12 ARPP19 CCR7 CD2 CD44 CD55 CNIH2 CTTN DCP2 EMP1 ETHE1 FKBP4 GADD45A GSR IDH2 IFITM2 IGFBP4 IRS2 NDUFA3 ODC1 PEX26 PSMD14 PSMD8 RAD21 RASA1 RER1 RHOB SELL SF3A3 SMAD3 SOCS3 SYNGR2 TENT5C TGIF1 TLE3 TMEM50A TNFAIP3 VAV3 WDR1

Column: jci-136-192575-s032.xlsx-Tfh_N_vs_NN_Hallmark_fgsea-Unnamed_7
Genes (40): ADD1 ADD3 AKT2 ARHGEF12 ARPC3 ATP2A2 ATXN2 B4GALT1 BTG2 CALM1 CCND2 CD8B COPE COX7C DUSP1 FIS1 FKBP1A IFNG ILF3 IRF9 LDLRAP1 LEF1 LSM4 LTB NF1 NFKBIA PIM1 PMEPA1 POMC PSMB9 RACK1 SCP2 SLC2A3 SPCS3 STAT5A STMN1 TMED2 TXNRD1 XPO1 ZFP36L1

Column: jci-136-192575-s032.xlsx-Tfh_N_vs_NN_Hallmark_fgsea-Unnamed_8
Genes (35): ACTG1 AKT2 ANP32E ARFGEF1 B4GALT1 BTG3 CD82 CD99 CENPF CMPK2 CYLD DDT ELOVL5 FYB1 GAPDH GHITM HDGF IFI44L IRF7 ITGAV JAK1 JUN JUNB KIF5B LDHB LITAF LPIN1 MYC PIM1 SELL SMC3 SOD1 SVIL TCP1 TIAM1

Column: jci-136-192575-s032.xlsx-Tfh_N_vs_NN_Hallmark_fgsea-Unnamed_9
Genes (35): APC ARPC5L B3GAT3 BACH1 BRAF COMT CYP51A1 EIF4G2 ERAP2 FKBP4 FXYD1 GALNT1 GRB2 IL2RG IL4R JPT1 KDM4B KHSRP LPAR6 LY6E MAPK1 NDUFA1 NFKBIA PITPNC1 PNP PRDX1 RBX1 RHOB RPN1 SKAP2 SOD1 TNFAIP8 UBE2S UQCRQ ZFP36

Column: jci-136-192575-s032.xlsx-Tfh_N_vs_NN_Hallmark_fgsea-Unnamed_10
Genes (36): ACSL4 ARID5B BTG1 CD4 CD44 CDKN1A CDKN1B CENPF CFL1 CLTA COX5B CPEB2 DGUOK DNAJA1 DOCK10 ECHS1 ENO1 FOS FUT8 GSR IFNGR2 IP6K1 ISG15 JUN KLF3 MAP4K2 NDUFB4 PMAIP1 RAD21 SAMHD1 SLC25A3 STAT1 TIAM1 TSC22D1 YRDC YWHAZ

Column: jci-136-192575-s032.xlsx-Tfh_N_vs_NN_Hallmark_fgsea-Unnamed_11
Genes (34): ACAT2 AMFR AP2S1 BTG1 BTG2 CD3D COX6C CXCR4 DUSP2 DYRK2 ELOVL5 ETFB HSPA5 IRS2 ISG20 JUNB MAP2K3 MAPK1 MIF PARP9 PRDX1 PSMA3 PSMD14 PTPA RAC2 RANBP1 RASGRP1 RHOH RNMT S100A10 STAU1 STK39 STRBP XPO1

Column: jci-136-192575-s032.xlsx-Tfh_N_vs_NN_Hallmark_fgsea-Unnamed_12
Genes (31): ACTR3 ADAM8 ARF1 BCAT1 CEBPA DAPP1 DDT DNAJA4 DUSP1 F5 FBXO34 HLA-C HSPA5 ICAM2 IFITM3 ISG20 KLF10 NDUFAB1 NT5C3A PNP PPP1R15A RICTOR RNH1 SAP30 SAR1B SCP2 SELL STMN1 TAP1 TSC22D1 UQCRB

Column: jci-136-192575-s032.xlsx-Tfh_N_vs_NN_Hallmark_fgsea-Unnamed_13
Genes (31): ACSL5 AMFR ATP5MF BIRC3 CCT2 CPQ DBI GCNT2 IFIT2 IRF9 ITK JPT1 LAMP2 LUC7L3 MYB MYC NHP2 PGAM1 PGK1 PIN1 POLE3 RAE1 RBM38 RBM4 REEP5 RRAS SELENOS SERTAD3 TPI1 WASF2 XBP1

Column: jci-136-192575-s032.xlsx-Tfh_N_vs_NN_Hallmark_fgsea-Unnamed_14
Genes (28): BCAT1 BTG3 CDKN1B DHRS7 DPP4 ETFB GADD45A GTF2B IRF7 JUN LDLR MAP2K3 MSH2 MYO1E PDIA6 PHYH PICALM PKM PSMA7 RAB2A RHOB RRP12 SLC38A2 TAPBP TRAF1 UBR7 YWHAG ZFP36

Column: jci-136-192575-s032.xlsx-Tfh_N_vs_NN_Hallmark_fgsea-Unnamed_15
Genes (25): ADAM19 ALDH3A2 ARFGEF2 CD55 CNOT2 COPB2 DNAJA1 FAS GMPR2 HES1 IFI44L IFITM3 KCNN4 KIF5B LDHA MKRN1 NFKB2 PIAS1 PNN PSMB3 SH2B3 SMAD3 SQSTM1 UBQLN1 UQCR11

Column: jci-136-192575-s032.xlsx-Tfh_N_vs_NN_Hallmark_fgsea-Unnamed_16
Genes (21): ARF1 B4GALT1 COPB2 COX5A EMP1 GINS2 HSPA4 HSPA9 IFNGR2 LAMP2 LTB POLR3K PTTG1 RAD23B RNF213 SAMD9L SSH2 TAF6 TAPBP TIPARP TOB1

Column: jci-136-192575-s032.xlsx-Tfh_N_vs_NN_Hallmark_fgsea-Unnamed_17
Genes (21): ACTR2 AGPAT3 AP3S1 ARFGEF1 BCL3 BTG2 CANX CCND2 CD47 COX7B DR1 GLRX5 GTF2H5 KIF2A LRRC8C RAB4A SMC4 SOCS3 TOB1 TOP2A XPO1

Column: jci-136-192575-s032.xlsx-Tfh_N_vs_NN_Hallmark_fgsea-Unnamed_18
Genes (21): APOL6 BTG1 CDR2 CKS2 IDH3B IL4R IRF7 KIF5B LDHA MYB NFKBIZ PLIN2 POLR2K SLA SLC39A6 SNAP23 SOD1 STIP1 TAP1 TIAM1 VAPA

Column: jci-136-192575-s032.xlsx-Tfh_N_vs_NN_Hallmark_fgsea-Unnamed_19
Genes (19): ABI1 CD44 ECD ERH GLUD1 GSR GYPC ITGA6 NCBP2 NUDT21 PSMA4 RAB5A RALB SLAMF1 STMN1 TKT TOB1 UBE2L6 XAF1

Column: jci-136-192575-s032.xlsx-Tfh_N_vs_NN_Hallmark_fgsea-Unnamed_20
Genes (18): ANKH CD74 CS DAPP1 DLD IER5 IFITM3 IL4R ISG15 MYH9 NDUFA6 OPTN PAFAH1B1 PFN1 POLR2E RANBP1 STX16 TOP2A

Column: jci-136-192575-s032.xlsx-Tfh_N_vs_NN_Hallmark_fgsea-Unnamed_21
Genes (17): CCT6A CD48 COX6A1 EPSTI1 GNAS HDLBP IFIT2 IL4R IMPDH2 KDM6B NSD2 PAFAH1B1 RAD23B RRP12 SOD1 SYNCRIP TENT5C

Column: jci-136-192575-s032.xlsx-Tfh_N_vs_NN_Hallmark_fgsea-Unnamed_22
Genes (17): CAPZB CD48 CNBP DDB1 GRPEL1 IRF7 LDLR LMNB1 MAP2K3 NFE2L1 OGFR PGLS PTTG1 SDHC SOD1 TLR1 XRCC6

Column: jci-136-192575-s032.xlsx-Tfh_N_vs_NN_Hallmark_fgsea-Unnamed_23
Genes (17): AK3 CHPF DLD EMP1 GMPS HSP90AB1 HSPA5 IFITM3 MAP7 NDUFA8 NMI PCM1 PRKDC RAB9A SMC4 SOCS3 TAP1

Column: jci-136-192575-s032.xlsx-Tfh_N_vs_NN_Hallmark_fgsea-Unnamed_24
Genes (16): ATP2A2 ATP6V1E1 CCND2 CYTH2 EEF1B2 ELF1 ELOVL5 NUSAP1 RAF1 RHOB SAMD9L SSRP1 TAF10 TANK TSG101 TSPAN5

Column: jci-136-192575-s032.xlsx-Tfh_N_vs_NN_Hallmark_fgsea-Unnamed_25
Genes (16): B2M CKS2 CYB5A GBP4 HDGF IL4R LAMP3 NDUFB7 PPP1R15A RPA2 SEC22B SMC4 SQSTM1 SYNGR2 TFDP2 XRCC6

Column: jci-136-192575-s032.xlsx-Tfh_N_vs_NN_Hallmark_fgsea-Unnamed_26
Genes (15): CLTC CMPK2 DHRS7 EIF1 EZR GBP4 GINS2 HMGCS1 PITPNB PTGER4 SEC14L1 SSBP1 TUBB UBE2L6 XPC

Column: jci-136-192575-s032.xlsx-Tfh_N_vs_NN_Hallmark_fgsea-Unnamed_27
Genes (13): ADAR ARFIP1 CANX CD74 CYP51A1 GABARAPL1 HNRNPD IL23A ITGA5 NDUFA5 NUSAP1 TCEA1 TOP2A

Column: jci-136-192575-s032.xlsx-Tfh_N_vs_NN_Hallmark_fgsea-Unnamed_28
Genes (11): ACTR2 ARHGEF3 DEK EPSTI1 NMI PGLS PMEPA1 PSMB2 SCP2 STAM SYNCRIP

Column: jci-136-192575-s032.xlsx-Tfh_N_vs_NN_Hallmark_fgsea-Unnamed_29
Genes (11): BNIP3 CASP8 JUN LMNB1 PFKFB3 POP7 PPA1 PPP4R2 PSMA4 SLC30A1 STAT1

Column: jci-136-192575-s032.xlsx-Tfh_N_vs_NN_Hallmark_fgsea-Unnamed_30
Genes (11): BARD1 CCT4 EZH1 GSR KIF1B MAPRE1 NUCLEOLIN OGFR RTN3 TGIF1 UBA7

Column: jci-136-192575-s032.xlsx-Tfh_N_vs_NN_Hallmark_fgsea-Unnamed_31
Genes (11): AP2M1 BTG2 CBX3 CUL5 EIF2AK1 MTCH2 PARP14 SLA SPTBN1 TAP1 USP1

Column: jci-136-192575-s032.xlsx-Tfh_N_vs_NN_Hallmark_fgsea-Unnamed_32
Genes (11): ATP5MC1 CCT3 GBP4 IFIT2 NUP153 PSME1 RAB3GAP1 RIOK3 SNX2 UPF1 VEZF1

Column: jci-136-192575-s032.xlsx-Tfh_N_vs_NN_Hallmark_fgsea-Unnamed_33
Genes (9): BIRC3 CCDC28A CLNS1A CMPK2 COPS5 NEDD9 PDS5B SS18 STX7

Column: jci-136-192575-s032.xlsx-Tfh_N_vs_NN_Hallmark_fgsea-Unnamed_34
Genes (9): ARCN1 BTG3 CENPM HLA-B HNRNPD NEK7 NHP2 TOP2A TXNRD1

Column: jci-136-192575-s032.xlsx-Tfh_N_vs_NN_Hallmark_fgsea-Unnamed_35
Genes (8): CLCN3 EWSR1 HAGH NFE2L2 PDAP1 PPM1D SPPL2A TARDBP

Column: jci-136-192575-s032.xlsx-Tfh_N_vs_NN_Hallmark_fgsea-Unnamed_36
Genes (7): DCAF10 JUNB PSIP1 RNPS1 SERPINH1 SNRPD1 ZNFX1

Column: jci-136-192575-s032.xlsx-Tfh_N_vs_NN_Hallmark_fgsea-Unnamed_37
Genes (7): ADAR BARD1 EIF2S1 GMPS HNRNPA1 RELB TNRC6B

Column: jci-136-192575-s032.xlsx-Tfh_N_vs_NN_Hallmark_fgsea-Unnamed_38
Genes (5): DAAM1 DUT ELOVL5 NMI SYNCRIP

Column: jci-136-192575-s032.xlsx-Tfh_N_vs_NN_Hallmark_fgsea-Unnamed_39
Genes (5): CASP8 CCP110 COPS5 DCUN1D1 HMGCS1
